Source: Rummagene, which extracts columns of genes from supplementary tables. Genes are given as human symbols even where the study used another organism, and not in the table's order.

Genes (23): SLC2A1, MYC, PDK3, HK2, ENO1, ENO2, IL6, GAPDH, PKM, PFKFB1, TNF, PFKFB2, PGK1, ALDOA, ALDOC, LDHA, HK3, PFKL, PFKFB3, LDHB, PFKFB4, PDK1, IL10
Column: 41392_2022_948_MOESM1_ESM.docx-6-Gene
Caption: We used an ELISpot detection system to analyze IL-**1**  Supplementary materials

Paper: PMC9013717
